Gene lists read by software from the paper's tables and supplementary files (Rummagene). Names were converted to human gene symbols, whatever the organism studied; row order is not kept.

Genes (844): ABHD5, ABITRAM, ABRAXAS2, ACOX1, ACSL4, ACTN2, ADAMTS3, ADAMTS6, ADCY9, ADGRG7, ADGRL1, ADGRL2, ADIPOR2, AEBP2, AFM, AGPAT4, AGT, AGTR1, AHR, AIRIM, AK5, AKAP1, AKAP6, AKIRIN1, AMOT, ANKRD13B, ANKRD50, ANTXR1, ANXA11, AP4B1, APPBP2, ARAP2, ARHGAP24, ARHGEF12, ARHGEF26, ARID2, ARID4A, ARL14, ARMC8, ARRB1, ARRDC3, ASCL1, ASF1A, ASXL3, ATE1, ATF2, ATP10B, ATP1A2, ATP1B1, ATP2B3, ATXN7, AVPR1A, B3GALT1, B3GNT5, B4GALT5, BACH2, BAHCC1, BBOF1, BBS10, BBX, BCL11B, BCL6, BIRC3, BKGD, BLOC1S6, BLTP1, BMPR1B, BMPR2, BRINP1, BRSK2, BRWD3, BTBD7, C11orf71, C18orf54, C19orf44, C1orf141, C1orf74, C5orf52, C8orf44-SGK3, C9orf153, CA5B, CA8, CACNA1E, CACNG2, CADM1, CALB1, CARNMT1, CASP2, CAST, CASZ1, CATSPER2, CATSPERB, CBX3, CCDC181, CCDC184, CCDC6, CCDC73, CCDC80, CCL28, CCN2, CCNDBP1, CCNY, CCSER1, CD38, CD68, CDC37L1, CDH12, CDH18, CDH20, CDIN1, CDK14, CDK5R1, CENPM, CEP41, CEP85L, CEPT1, CHD7, CHIC1, CHML, CHRDL1, CHSY1, CIAO1, CIC, CLCN2, CLDN16, CLEC9A, CLIC5, CLN5, CMTR2, CNGB1, CNIH4, CNNM1, CNNM4, CNOT11, CNRIP1, CNTN5, CNTNAP2, COG2, COL4A3, CPN1, CPNE4, CPNE8, CPT1A, CRB2, CREB1, CREBZF, CRIM1, CRIPT, CRISP3, CRISPLD2, CRYBG3, CSNK2A1, CSTF2, CTPS1, CTXN2, CUX2, CWC27, CXADR, CXXC5, CYP7B1, CYRIA, CYS1, DBNL, DCAF10, DCAF7, DCLK1, DCUN1D5, DEK, DERL1, DESI1, DGKK, DHFR, DIAPH2, DIP2C, DIPK1A, DIRAS2, DIRAS3, DISC1, DLG2, DLG3, DMRT2, DMXL1, DNAH5, DNAJC21, DNAL1, DNALI1, DPY19L2, DRC8, DSC3, DSPP, DTD2, DTX4, DUSP19, DUSP6, DZIP1, E2F3, EBPL, ECHDC1, EDEM3, EDIL3, EFCAB5, EHBP1, EHD2, EHMT1, EIF1, EIF2A, EIF2S1, EIF3J, EIF4G3, EIF4H, EIF5A2, ELAVL2, ELAVL4, ELK4, EMB, EMC3, ENOPH1, ENTPD1, ENTR1, ERBB4, ERC1, ERC2, ERCC6L2, ETV1, EXOC6B, FAM221A, FAM91A1, FAXC, FBXO22, FBXO40, FBXO45, FCGR2A, FCHO2, FGF7, FKTN, FLG2, FLOT2, FLRT2, FOXF1, FOXO1, FOXP2, FRMD7, FRMPD4, FRYL, FZD3, FZD8, GABRG1, GABRR2, GAD1, GAPT, GAREM1, GASK1B, GATA4, GATA6, GCNA, GCSAM, GDA, GNAO1, GOLPH3, GPHN, GPM6B, GPR61, GREM2, GRIK2, GRIK5, GRM1, GTF2A1, GTF2F2, GTF3C2, GUCY1A2, GYPA, H6PD, HABP2, HABP4, HAS2, HEY1, HIVEP2, HLCS, HMGB3, HNMT, HNRNPD, HNRNPDL, HNRNPR, HOMEZ, HOXB9, HOXC4, HOXD3, HPDL, HUS1, HYCC1, IFI44L, IFNK, IFT80, IGF1, IGF1R, IGFBP4, IKZF1, IKZF2, IL1RAP, IL22RA1, IL36RN, IL5RA, ILDR2, ING5, INSIG2, INTS6L, IP6K2, IP6K3, IQCH, IRAK1BP1, IRS1, ITGA10, ITGA7, ITGB1BP2, ITGB8, ITM2C, ITPKB, ITPR1, ITPR2, ITPRID2, JAK2, JARID2, KALRN, KANK2, KANSL1L, KCNAB1, KCNIP4, KCNJ13, KCNN3, KCNQ3, KIAA1191, KIAA1586, KIF5C, KIT, KLF3, KLF4, KLF5, KLF7, KLHL20, KLHL6, KLRC4-KLRK1, KLRK1, KRTAP24-1, KYNU, LAMC1, LAMP3, LANCL1, LAPTM4B, LARS1, LCORL, LDHB, LDLRAD4, LGALS8, LIX1, LPAR4, LPL, LPP, LRAT, LRIT3, LRP8, LRRC8B, LSM11, LYNX1, LYPD1, LYSMD3, MAF, MAGT1, MAL2, MAMLD1, MAN1A2, MAP3K2, MAP3K20, MAP3K5, MAP4K3, MAP7D1, MASP1, MAT2B, MATN3, MATR3, MB21D2, MBNL1, MBNL3, MBP, MCM9, MCMDC2, MCPH1, MCTP1, MECR, MED31, MEF2A, MEST, METTL16, METTL21C, MGAT4A, MID2, MIER3, MINPP1, MLXIP, MMGT1, MND1, MOB1A, MOCS2, MORF4L2, MPC1, MRPL19, MRPL32, MRPS14, MSANTD4, MSI2, MSL2, MTX3, MXD3, MXI1, MYO18B, MYO5B, MYOCD, NAALADL2, NACC2, NALF1, NAV3, NBEA, NCAM1, NCAPG, NCOA2, NCOA7, NDUFS4, NECAB1, NEDD4L, NEGR1, NEUROD1, NFAT5, NFIA, NFIB, NIPA2, NKAPD1, NLGN3, NLK, NME5, NMT2, NOG, NOLC1, NOS1, NOSIP, NOTCH2NLA, NOVA1, NOX3, NOX4, NPIPB11, NPIPB13, NPIPB3, NPIPB4, NPIPB5, NPY1R, NPY5R, NR5A2, NR6A1, NRXN1, NSD3, NSL1, NT5E, NTRK2, NUBPL, NUFIP2, NUP54, NXT2, OAT, OCIAD2, OCLN, ODF2L, OGFRL1, OLFM3, OLFML2A, OLR1, ONECUT2, OPA1, OPHN1, ORC4, OSBPL11, OSBPL8, P2RY11, PABIR1, PACSIN1, PADI2, PAFAH1B1, PAG1, PAK1, PAK5, PALM2AKAP2, PALS1, PAQR3, PARP15, PAX6, PBRM1, PCDH11X, PCDH7, PCP4, PCYOX1, PDE10A, PDE3A, PDE4A, PDE4D, PDE8A, PDGFA, PDGFRA, PDK3, PDP2, PDPK1, PDPN, PGM2L1, PHF14, PHF6, PHLDA1, PHLPP1, PHYH, PIAS1, PIF1, PIGF, PIGL, PIP4P2, PITPNA, PLA2G4F, PLCD4, PLEKHA3, PLOD2, PLSCR1, PLXNA4, PMAIP1, POC1B, POGK, POGLUT3, POLR1D, POLR2A, POLR3G, POU2AF3, POU4F1, PPAN-P2RY11, PPARGC1A, PPARGC1B, PPBP, PPM1A, PPM1H, PPP1R15B, PPP3CC, PPP4R3B, PRDM1, PRDM16, PRDX1, PREX2, PRIM2, PRKCA, PRKD1, PRLR, PRNP, PROS1, PROSER1, PSIP1, PTBP3, PTCHD4, PTGS1, PTP4A2, PTPDC1, PTPMT1, PTPN3, PURB, PXYLP1, PYM1, QKI, RAB21, RAB33B, RAD18, RANBP3L, RAPGEF6, RASD1, RASSF8, RB1CC1, RBFOX1, RBM12B, RBM27, RBM47, RBM48, RBPJ, RCN1, RD3, REST, RETREG3, RFC3, RFLNB, RGL1, RHOBTB3, RHOJ, RHOQ, RIMBP2, RIMS1, RIOK3, RIOX2, RLF, RNF103, RNF139, RNF217, RORA, RPL22L1, RRAGD, RS1, RTF1, RTKN2, RUNDC3B, RUNX2, SAMD12, SAMD8, SAR1A, SCIMP, SCN2B, SCN8A, SDC2, SEC23A, SEC24A, SEC24D, SEMA3A, SEMA3D, SEMA5A, SEMA6D, SENP2, SERAC1, SERINC4, SERPINI2, SETBP1, SETD9, SETX, SFXN1, SGCZ, SGIP1, SGK3, SGMS1, SH3BP4, SH3GLB1, SH3TC2, SHROOM3, SIGLEC15, SIK3, SIPA1L2, SIRT3, SIX3, SLAIN2, SLC10A7, SLC12A6, SLC16A12, SLC16A2, SLC16A7, SLC18A2, SLC1A2, SLC22A5, SLC24A3, SLC25A23, SLC25A31, SLC2A8, SLC31A1, SLC31A2, SLC35B4, SLC35D1, SLC38A11, SLC46A3, SLC4A4, SLC5A7, SLC7A11, SLC9A6, SLCO4C1, SLFN11, SLIT2, SMPX, SNAP91, SNRK, SNX9, SOCS4, SOCS5, SOFU1, SOS1, SOX14, SOX6, SP1, SPACA1, SPAG1, SPAG9, SPATA6, SPOCK1, SPOCK3, SPOP, SPTLC2, SRFBP1, SRP19, SRR, SRRM4, SRSF8, SSTR1, SSUH2, ST3GAL2, ST8SIA3, STAC, STAM2, STARD4, STEAP2, STK32A, STK38L, STOML3, STON2, STRADA, STRIP2, STX12, STXBP5L, SUB1, SUCNR1, SULF1, SUPT7L, SYPL2, SYTL5, TAL1, TANGO6, TASOR, TBCK, TBX21, TBX22, TCAIM, TCF12, TCF4, TCFL5, TCIM, TECTB, TENM2, TENT2, TESPA1, TEX55, THBS2, THEMIS, TLCD2, TLCD5, TLR7, TMED5, TMEM132B, TMEM135, TMEM154, TMEM161B, TMEM178B, TMEM212, TMEM26, TMEM273, TMEM33, TMOD3, TMPRSS3, TNFSF8, TNPO3, TNS1, TNS3, TOP1, TRABD2B, TRAF6, TRDMT1, TRDN, TRIM2, TRIM33, TRIM39, TRIM51, TRIM55, TRIM66, TRIM71, TRMT10A, TRMT9B, TSC1, TSHZ2, TSHZ3, TSPAN2, TSPYL1, TTC3, TTC39C, TTC7B, TWNK, TXNDC12, TXNL4B, UBE2E2, UBE3A, UBR5, UCP3, UFM1, UHMK1, UHRF2, ULK2, UNC5D, UNC80, UNKL, URGCP-MRPS24, USP14, USP32, USP38, USP49, USP6, UST, UTY, UXS1, VAPA, VAT1L, VCF1, VLDLR, VSTM2A, WBP1L, WDCP, WDFY3, WDR43, WFDC10A, WFDC10B, WNT9B, WWC1, WWC2, XAF1, XIAP, XKR5, XKR6, XPR1, XRRA1, YAE1, YOD1, YWHAZ, ZBTB10, ZBTB20, ZBTB33, ZC2HC1C, ZC3H14, ZFHX4, ZFP36L2, ZFP69, ZFP82, ZFYVE28, ZIC5, ZMAT4, ZNF277, ZNF281, ZNF385B, ZNF415, ZNF462, ZNF470, ZNF492, ZNF543, ZNF704, ZNF831, ZRANB1, ZRANB3, ZYG11B
Column: 12967_2024_5876_MOESM7_ESM.xlsx-hsa-miR-6739-3p-hsa-miR-6739-3p

Genes (981): ABHD5, ABITRAM, ABLIM1, ABRAXAS2, ACOX1, ACSL1, ACSL4, ACTN2, ADAMTS20, ADAMTS3, ADAMTS6, ADAT2, ADCY8, ADCY9, ADGRG7, ADGRL1, ADGRL2, ADIPOR2, ADSS2, AEBP2, AFM, AGPAT4, AGTR1, AHR, AIRIM, AK5, AKAP1, AKAP12, AKAP6, AKIRIN1, AMMECR1, AMOT, ANKHD1, ANKRD13B, ANKRD44, ANKRD50, ANTXR1, ANXA11, AP3B1, AP4B1, APPBP2, ARAP2, ARHGAP24, ARHGDIA, ARHGEF12, ARHGEF26, ARID2, ARID4A, ARL14, ARMC8, ARRB1, ARRDC3, ASCL1, ASF1A, ASXL3, ATE1, ATF2, ATOH8, ATP10B, ATP13A3, ATP1A2, ATP1B1, ATP2B3, ATXN7, AVPR1A, B3GALT1, B3GALT5, B3GNT5, B4GALT5, BACE1, BACH2, BAHCC1, BBOF1, BBS10, BBX, BCAS2, BCL11B, BCL6, BIRC3, BKGD, BLOC1S6, BLTP1, BMPR1B, BMPR2, BRINP1, BRSK2, BRWD3, BTBD7, C11orf71, C18orf54, C19orf44, C1orf141, C1orf52, C1orf74, C5orf52, C6orf89, C8orf44-SGK3, C9orf153, C9orf72, CA5B, CA8, CACNA1E, CACNG2, CADM1, CADM2, CALB1, CAND1, CARNMT1, CASP2, CAST, CASZ1, CATSPER2, CATSPERB, CBX3, CCDC181, CCDC184, CCDC6, CCDC73, CCDC80, CCDC88A, CCL28, CCN2, CCNDBP1, CCNY, CCSER1, CD38, CD68, CD74, CDC37L1, CDH12, CDH18, CDH20, CDH7, CDIN1, CDK14, CDK5R1, CENPL, CENPM, CEP41, CEP85L, CEPT1, CHD7, CHIC1, CHML, CHRDL1, CHSY1, CIAO1, CIC, CLCN2, CLDN16, CLEC9A, CLIC5, CLN5, CMTR2, CNGB1, CNIH4, CNNM1, CNNM4, CNOT11, CNRIP1, CNTLN, CNTN5, CNTNAP2, COG2, COL4A3, CORO1C, CPN1, CPNE4, CPNE8, CPT1A, CRB2, CREB1, CREBZF, CREG2, CRIM1, CRIPT, CRISP3, CRISPLD2, CRYBG3, CSNK2A1, CSTF2, CTPS1, CTXN2, CUX2, CWC27, CXADR, CXXC5, CYP7B1, CYRIA, CYS1, DAAM1, DAZAP2, DBNL, DCAF10, DCAF7, DCLK1, DCUN1D5, DEK, DERL1, DESI1, DGKK, DHFR, DIAPH2, DIP2C, DIPK1A, DIRAS2, DIRAS3, DISC1, DLG2, DLG3, DMRT2, DMXL1, DNAH5, DNAJC11, DNAJC21, DNAJC24, DNAJC9, DNAL1, DNALI1, DPY19L2, DRC8, DSC3, DSPP, DTD2, DTX4, DUSP19, DUSP6, DZIP1, E2F3, EBPL, ECHDC1, EDEM3, EDIL3, EFCAB5, EGFR, EHBP1, EHD2, EHMT1, EIF1, EIF2A, EIF2S1, EIF3J, EIF4G3, EIF4H, EIF5A2, ELAVL2, ELAVL4, ELK4, EMB, EMC3, ENOPH1, ENTPD1, ENTR1, ERBB2, ERBB4, ERC1, ERC2, ERCC6L2, ETV1, EXOC6, EXOC6B, F2RL2, FAM221A, FAM91A1, FAXC, FBXO22, FBXO40, FBXO45, FCGR2A, FCGR2B, FCHO2, FGF7, FKTN, FLG2, FLOT2, FLRT2, FOXC1, FOXF1, FOXG1, FOXO1, FOXP2, FRMD7, FRMPD4, FRYL, FZD3, FZD8, G2E3, GABRA1, GABRG1, GABRR2, GAD1, GAPT, GAREM1, GARIN1A, GASK1B, GATA4, GATA6, GATAD1, GCNA, GCSAM, GDA, GNAO1, GOLPH3, GPHN, GPM6B, GPR61, GRB10, GREM2, GRIK2, GRIK5, GRM1, GRSF1, GSKIP, GTF2A1, GTF2F2, GTF3C2, GUCY1A2, GULP1, GYPA, H6PD, HABP2, HABP4, HAS2, HEY1, HGFAC, HIVEP2, HLCS, HMCN1, HMGB3, HNMT, HNRNPD, HNRNPDL, HNRNPR, HOMEZ, HOXB3, HOXB9, HOXC4, HOXD3, HPDL, HUS1, HYCC1, ICOSLG, IFI44L, IFNK, IFT80, IGF1, IGF1R, IGFBP4, IKZF1, IKZF2, IL1RAP, IL22RA1, IL36RN, IL5RA, ILDR2, ING5, INSIG2, INSYN2B, INTS6L, IP6K2, IP6K3, IPMK, IQCH, IRAK1BP1, IRS1, ITGA10, ITGA7, ITGB1BP2, ITGB8, ITM2C, ITPKB, ITPR1, ITPR2, ITPRID2, JAK2, JARID2, JPH3, KALRN, KANK2, KANSL1L, KAT6A, KBTBD8, KCNA1, KCNAB1, KCNIP4, KCNJ13, KCNN3, KCNQ3, KIAA0930, KIAA1191, KIAA1586, KIF5C, KIT, KITLG, KLF3, KLF4, KLF5, KLF7, KLHL20, KLHL31, KLHL6, KLRC4-KLRK1, KLRK1, KRTAP24-1, KSR2, KYNU, LAMC1, LAMC2, LAMP3, LANCL1, LAPTM4B, LARP4, LARS1, LCORL, LDHB, LDLRAD4, LGALS8, LIX1, LMAN2, LPAR4, LPL, LPP, LRAT, LRIF1, LRIT3, LRP8, LRRC8B, LRRN1, LSM11, LYNX1, LYPD1, LYSMD3, MAF, MAGT1, MAL2, MAMLD1, MAN1A2, MAP1B, MAP3K2, MAP3K20, MAP3K21, MAP3K5, MAP4K3, MAP7D1, MASP1, MAT2B, MATN3, MATR3, MB21D2, MBNL1, MBNL3, MBP, MCM9, MCMDC2, MCPH1, MCTP1, MECR, MED31, MEF2A, MEIS1, MEOX2, MEST, METTL16, METTL21C, MGAT4A, MICU3, MID2, MIER3, MINPP1, MIOS, MLXIP, MMGT1, MND1, MOB1A, MOCS2, MORF4L2, MPC1, MRPL19, MRPL32, MRPS14, MSANTD4, MSI2, MSL2, MT1E, MTX3, MXD3, MXI1, MYBL1, MYO18B, MYO1F, MYO5B, MYOCD, NAALADL2, NACC2, NALF1, NAV3, NBEA, NCAM1, NCAPG, NCAPG2, NCKAP1L, NCOA2, NCOA7, NDUFA12, NDUFS4, NECAB1, NEDD4L, NEGR1, NEUROD1, NFAT5, NFIA, NFIB, NIPA2, NKAPD1, NLGN3, NLK, NME5, NMT2, NOG, NOLC1, NOS1, NOSIP, NOTCH2NLA, NOVA1, NOX3, NOX4, NPIPB11, NPIPB13, NPIPB3, NPIPB4, NPIPB5, NPY1R, NPY5R, NR5A2, NR6A1, NRXN1, NSD3, NSL1, NT5E, NTRK2, NUBPL, NUFIP2, NUP54, NXT2, OAT, OCIAD2, OCLN, ODF2L, OGFRL1, OLFM3, OLFML2A, OLR1, ONECUT2, OPA1, OPHN1, ORC4, OSBPL11, OSBPL8, P2RY11, PABIR1, PACSIN1, PADI2, PAFAH1B1, PAG1, PAK1, PAK5, PALM2AKAP2, PALS1, PAQR3, PARP15, PAX6, PBRM1, PCDH11X, PCDH11Y, PCDH7, PCP4, PCYOX1, PDE10A, PDE1B, PDE3A, PDE4A, PDE4D, PDE8A, PDE8B, PDGFA, PDGFRA, PDK3, PDP2, PDPK1, PDPN, PGM2L1, PHACTR2, PHF14, PHF6, PHLDA1, PHLPP1, PHYH, PIAS1, PIF1, PIGF, PIGL, PIK3R3, PIP4P2, PITPNA, PKN2, PLA2G4F, PLCD4, PLEKHA3, PLEKHG4B, PLOD2, PLSCR1, PLXNA4, PMAIP1, POC1B, POGK, POGLUT3, POLDIP2, POLR1D, POLR2A, POLR3G, POU2AF3, POU4F1, PPAN-P2RY11, PPARGC1A, PPARGC1B, PPBP, PPM1A, PPM1H, PPP1R15B, PPP1R21, PPP3CC, PPP4R3B, PRDM1, PRDM16, PRDX1, PREX2, PRIM2, PRKCA, PRKD1, PRLR, PRMT8, PRNP, PROS1, PROSER1, PSIP1, PTBP3, PTCHD4, PTGS1, PTP4A2, PTPDC1, PTPMT1, PTPN3, PURB, PXYLP1, PYM1, QKI, RAB21, RAB33B, RABGEF1, RAD18, RALGPS2, RANBP3L, RAPGEF6, RASD1, RASSF8, RB1CC1, RBFOX1, RBM12B, RBM27, RBM47, RBM48, RBMS3, RBPJ, RCN1, RD3, REEP5, REST, RETREG3, RFC3, RFLNB, RFX3, RGL1, RHOBTB3, RHOJ, RHOQ, RIMBP2, RIMS1, RIOK3, RIOX2, RLF, RNF103, RNF139, RNF217, RORA, RPL22L1, RPN2, RRAGD, RS1, RTF1, RTKN2, RUNDC3B, RUNX2, SAMD12, SAMD8, SAR1A, SCIMP, SCN2B, SCN8A, SDC2, SEC23A, SEC24A, SEC24D, SEMA3A, SEMA3D, SEMA5A, SEMA6D, SENP2, SEPTIN10, SEPTIN11, SERAC1, SERINC4, SERPINI2, SET, SETBP1, SETD9, SETX, SEZ6, SFRP1, SFXN1, SGCZ, SGIP1, SGK3, SGMS1, SH3BP4, SH3D19, SH3GLB1, SH3RF2, SH3TC2, SHROOM3, SIGLEC15, SIK3, SIPA1L2, SIRT3, SIX1, SIX3, SLAIN2, SLC10A7, SLC12A2, SLC12A6, SLC16A12, SLC16A2, SLC16A7, SLC18A2, SLC1A2, SLC22A5, SLC24A3, SLC25A23, SLC25A31, SLC2A8, SLC31A1, SLC31A2, SLC35B4, SLC35D1, SLC35F1, SLC38A11, SLC38A2, SLC46A3, SLC4A4, SLC5A7, SLC71A2, SLC7A1, SLC7A11, SLC9A6, SLCO4C1, SLFN11, SLIT2, SMPX, SNAP91, SNRK, SNX9, SOCS4, SOCS5, SON, SOS1, SOX1, SOX14, SOX6, SP1, SPACA1, SPAG1, SPAG9, SPATA6, SPDYE1, SPOCK1, SPOCK3, SPOP, SPTLC2, SRFBP1, SRP19, SRR, SRRM4, SRSF8, SSTR1, SSUH2, ST3GAL2, ST3GAL5, ST8SIA3, STAC, STAC2, STAM2, STAMBP, STARD4, STEAP2, STK32A, STK38L, STOML3, STRADA, STRIP2, STX12, STX6, STXBP5L, SUB1, SUCNR1, SULF1, SUPT7L, SYAP1, SYNJ2BP, SYPL2, SYTL5, TAF2, TAL1, TANGO6, TASOR, TBCK, TBX21, TBX22, TCAIM, TCF12, TCF4, TCFL5, TCIM, TDRP, TECTB, TENM2, TENT2, TESPA1, TEX55, THBS2, THEMIS, TIAM1, TLCD2, TLCD5, TLR7, TMED5, TMEM132B, TMEM135, TMEM154, TMEM161B, TMEM178B, TMEM212, TMEM26, TMEM273, TMEM33, TMOD3, TMPRSS3, TNFSF8, TNPO1, TNPO3, TNRC6A, TNS1, TNS3, TOP1, TOR1AIP2, TP53INP1, TRABD2A, TRABD2B, TRAF6, TRDMT1, TRDN, TRIM2, TRIM33, TRIM39, TRIM51, TRIM55, TRIM66, TRIM71, TRMT10A, TRMT9B, TRNT1, TRPS1, TSC1, TSHZ2, TSHZ3, TSPAN2, TSPYL1, TTC3, TTC39C, TTC7B, TWNK, TXNDC12, TXNL4B, UBE2E2, UBE3A, UBL3, UBN2, UBR5, UCP3, UFM1, UHMK1, UHRF2, ULK2, UNC5D, UNC80, UNKL, URGCP-MRPS24, USP14, USP32, USP38, USP49, USP6, USP6NL, UST, UTY, UXS1, VAPA, VAT1L, VCF1, VLDLR, VMA22, VSTM2A, WBP1L, WDCP, WDFY3, WDR43, WFDC10A, WFDC10B, WFDC6, WNT9B, WWC1, WWC2, XAF1, XIAP, XKR5, XKR6, XPR1, XRRA1, YAE1, YAF2, YOD1, YTHDC1, YWHAZ, ZBED11, ZBTB10, ZBTB20, ZBTB21, ZBTB33, ZC2HC1C, ZC3H14, ZFHX4, ZFP36L2, ZFP69, ZFP82, ZFYVE28, ZIC5, ZMAT4, ZNF277, ZNF281, ZNF322, ZNF385B, ZNF415, ZNF462, ZNF470, ZNF492, ZNF516, ZNF543, ZNF704, ZNF799, ZNF831, ZRANB1, ZRANB3, ZYG11B
Column: 12967_2024_5876_MOESM7_ESM.xlsx-hsa-miR-6739-3p-Unnamed_2

Genes (684): ABHD5, ACOX1, ACSL4, ACTN2, ADAMTS3, ADCY9, ADIPOR2, AEBP2, AFM, AGPAT4, AGTR1, AHR, AIRIM, AK5, AKAP1, AKAP6, AKIRIN1, AMOT, ANKRD13B, ANKRD50, ANXA11, APPBP2, ARAP2, ARHGAP24, ARHGEF12, ARHGEF26, ARID2, ARID4A, ARL14, ARMC8, ARRB1, ARRDC3, ASCL1, ASF1A, ASXL3, ATE1, ATP10B, ATP1A2, ATP1B1, ATP2B3, ATXN7, AVPR1A, B3GALT1, B3GNT5, B4GALT5, BACH2, BBS10, BBX, BCL11B, BCL6, BIRC3, BKGD, BLOC1S6, BMPR1B, BMPR2, BRSK2, BRWD3, BTBD7, C18orf54, C19orf44, C1orf141, C5orf52, C8orf44-SGK3, CA5B, CA8, CACNA1E, CACNG2, CADM1, CALB1, CASZ1, CATSPER2, CATSPERB, CBX3, CCDC6, CCDC73, CCDC80, CCL28, CCNDBP1, CCSER1, CD38, CD68, CDC37L1, CDH12, CDH20, CDK14, CDK5R1, CENPM, CEP41, CEPT1, CHD7, CHIC1, CHML, CHRDL1, CHSY1, CIAO1, CIC, CLCN2, CLDN16, CLEC9A, CLIC5, CLN5, CNGB1, CNIH4, CNNM1, CNNM4, CNRIP1, CNTN5, CNTNAP2, COG2, COL4A3, CPNE4, CPNE8, CPT1A, CRB2, CREB1, CREBZF, CRIM1, CRIPT, CRISP3, CRISPLD2, CRYBG3, CSTF2, CTXN2, CUX2, CXADR, CXXC5, CYP7B1, CYRIA, CYS1, DBNL, DCAF10, DCAF7, DCLK1, DCUN1D5, DEK, DERL1, DHFR, DIAPH2, DIP2C, DIRAS2, DIRAS3, DMRT2, DMXL1, DNAH5, DNAJC21, DNAL1, DNALI1, DPY19L2, DRC8, DSC3, DSPP, DTX4, DUSP19, DUSP6, DZIP1, E2F3, EBPL, ECHDC1, EDEM3, EDIL3, EHBP1, EHD2, EHMT1, EIF1, EIF2A, EIF2S1, EIF3J, EIF4G3, EIF4H, EIF5A2, ELAVL2, ELAVL4, ELK4, EMB, EMC3, ENOPH1, ENTPD1, ERBB4, ERC1, ERC2, ETV1, FAM91A1, FBXO22, FBXO40, FBXO45, FCGR2A, FCHO2, FGF7, FLG2, FLOT2, FLRT2, FOXF1, FOXO1, FOXP2, FRMD7, FRMPD4, FRYL, FZD8, GABRG1, GABRR2, GAD1, GAPT, GATA4, GATA6, GDA, GNAO1, GOLPH3, GPHN, GPM6B, GPR61, GREM2, GRIK5, GRM1, GTF2A1, GTF2F2, GTF3C2, GUCY1A2, GYPA, H6PD, HABP2, HABP4, HAS2, HEY1, HIVEP2, HLCS, HMGB3, HNMT, HNRNPD, HNRNPR, HOMEZ, HOXB9, HOXC4, HOXD3, HPDL, HUS1, HYCC1, IFI44L, IFNK, IFT80, IGF1, IGF1R, IGFBP4, IKZF1, IKZF2, IL1RAP, IL22RA1, IL5RA, ING5, INSIG2, IRAK1BP1, IRS1, ITGA10, ITGA7, ITGB1BP2, ITGB8, ITM2C, ITPKB, ITPR1, ITPR2, JAK2, JARID2, KCNAB1, KCNIP4, KCNJ13, KCNN3, KCNQ3, KIAA1191, KIAA1586, KIF5C, KIT, KLF3, KLF4, KLF5, KLF7, KLHL20, KLHL6, KLRK1, KRTAP24-1, LAMC1, LAMP3, LANCL1, LAPTM4B, LCORL, LDHB, LGALS8, LIX1, LPAR4, LPL, LPP, LRAT, LRIT3, LRP8, LRRC8B, LSM11, LYNX1, LYSMD3, MAF, MAGT1, MAL2, MAMLD1, MAN1A2, MAP3K2, MAP3K5, MAP4K3, MAP7D1, MAT2B, MATN3, MATR3, MBNL1, MBNL3, MCM9, MCTP1, MECR, MED31, MEF2A, MEST, MGAT4A, MID2, MIER3, MINPP1, MLXIP, MMGT1, MND1, MOB1A, MOCS2, MORF4L2, MRPL19, MRPL32, MRPS14, MSI2, MSL2, MTX3, MXI1, MYO18B, MYO5B, MYOCD, NAALADL2, NACC2, NALF1, NAV3, NBEA, NCAM1, NCAPG, NCOA2, NCOA7, NECAB1, NEDD4L, NEGR1, NEUROD1, NFAT5, NFIA, NFIB, NIPA2, NLGN3, NLK, NME5, NMT2, NOG, NOLC1, NOSIP, NOVA1, NOX3, NPY1R, NPY5R, NR5A2, NR6A1, NRXN1, NT5E, NTRK2, NUBPL, NUFIP2, NUP54, NXT2, OAT, OCIAD2, OCLN, OGFRL1, OLFM3, OLFML2A, OLR1, ONECUT2, OPHN1, ORC4, OSBPL11, OSBPL8, P2RY11, PABIR1, PACSIN1, PADI2, PAFAH1B1, PAG1, PALS1, PAQR3, PARP15, PAX6, PBRM1, PCDH11X, PCDH7, PCP4, PCYOX1, PDE10A, PDE3A, PDE4A, PDE4D, PDE8A, PDGFA, PDGFRA, PDK3, PDP2, PDPK1, PDPN, PGM2L1, PHF14, PHF6, PHLDA1, PHYH, PIAS1, PIF1, PIGL, PITPNA, PLA2G4F, PLCD4, PLEKHA3, PLOD2, PLSCR1, PLXNA4, PMAIP1, POC1B, POGK, POLR1D, POLR2A, POLR3G, POU4F1, PPAN-P2RY11, PPARGC1A, PPARGC1B, PPBP, PPM1A, PPM1H, PPP1R15B, PPP3CC, PRDM1, PRDM16, PRDX1, PREX2, PRIM2, PRKCA, PRKD1, PRLR, PROS1, PSIP1, PTBP3, PTGS1, PTP4A2, PTPDC1, PTPMT1, PTPN3, PURB, QKI, RAB21, RAB33B, RAD18, RANBP3L, RAPGEF6, RASD1, RASSF8, RB1CC1, RBM12B, RBM27, RBPJ, RCN1, RD3, REST, RHOBTB3, RHOJ, RHOQ, RIMBP2, RIMS1, RIOK3, RLF, RNF139, RNF217, RORA, RPL22L1, RRAGD, RTF1, RTKN2, RUNX2, SAMD12, SAMD8, SAR1A, SCN2B, SCN8A, SDC2, SEC23A, SEC24A, SEC24D, SEMA3A, SEMA3D, SEMA5A, SEMA6D, SENP2, SERAC1, SERINC4, SERPINI2, SETBP1, SETX, SFXN1, SGCZ, SGIP1, SGK3, SGMS1, SH3BP4, SH3GLB1, SH3TC2, SHROOM3, SIGLEC15, SIPA1L2, SIRT3, SIX3, SLAIN2, SLC10A7, SLC12A6, SLC16A12, SLC16A2, SLC16A7, SLC18A2, SLC1A2, SLC22A5, SLC24A3, SLC25A23, SLC25A31, SLC2A8, SLC31A1, SLC31A2, SLC35B4, SLC35D1, SLC38A11, SLC46A3, SLC4A4, SLC5A7, SLC7A11, SLCO4C1, SLFN11, SLIT2, SMPX, SNAP91, SNRK, SNX9, SOCS4, SOCS5, SOS1, SOX14, SOX6, SPACA1, SPAG1, SPAG9, SPATA6, SPOCK1, SPOCK3, SPOP, SPTLC2, SRFBP1, SRP19, SRR, SSTR1, ST3GAL2, ST8SIA3, STAC, STAM2, STARD4, STEAP2, STK32A, STK38L, STOML3, STX12, STXBP5L, SUB1, SUCNR1, SULF1, SUPT7L, SYPL2, SYTL5, TAL1, TANGO6, TBX21, TBX22, TCF12, TECTB, THBS2, TLCD2, TLR7, TMED5, TMEM132B, TMEM135, TMEM154, TMEM161B, TMEM178B, TMEM212, TMEM26, TMEM33, TMOD3, TMPRSS3, TNFSF8, TNPO3, TNS1, TNS3, TOP1, TRABD2B, TRAF6, TRDN, TRIM2, TRIM33, TRIM39, TRIM55, TRIM66, TRIM71, TSC1, TSHZ2, TSHZ3, TSPAN2, TSPYL1, TTC3, TTC39C, TTC7B, TXNDC12, TXNL4B, UBE2E2, UBE3A, UBR5, UFM1, UHMK1, UHRF2, ULK2, UNC5D, URGCP-MRPS24, USP14, USP32, USP38, USP49, USP6, UST, UTY, UXS1, VAPA, VAT1L, VCF1, VLDLR, VSTM2A, WDFY3, WDR43, WFDC10A, WFDC10B, WWC1, WWC2, XAF1, XIAP, XKR6, XPR1, XRRA1, YOD1, YWHAZ, ZBTB10, ZBTB20, ZBTB33, ZFHX4, ZFP36L2, ZFP69, ZFP82, ZIC5, ZMAT4, ZNF277, ZNF281, ZNF385B, ZNF415, ZNF462, ZNF470, ZNF492, ZNF543, ZNF704, ZNF831, ZRANB1, ZRANB3, ZYG11B
Column: 12967_2024_5876_MOESM7_ESM.xlsx-hsa-miR-6739-3p-Unnamed_7

Genes (135): ACSL4, AMOT, ANKRD50, ARAP2, ARID2, ARRDC3, ASF1A, ATP1B1, BBX, BIRC3, BLOC1S6, BRWD3, C8orf44-SGK3, CALB1, CCSER1, CEPT1, CHIC1, CNTNAP2, CREB1, CRIPT, CRYBG3, DUSP19, EHBP1, EIF1, EIF2A, EIF2S1, EIF3J, ELK4, ENTPD1, FAM91A1, FRYL, GAPT, GPM6B, GTF2A1, GYPA, HIVEP2, HNMT, HNRNPR, HUS1, HYCC1, IFI44L, IFNK, IFT80, IKZF2, INSIG2, KCNAB1, KIAA1586, KIT, LCORL, LGALS8, LIX1, LRRC8B, LYSMD3, MAGT1, MAT2B, MATR3, MBNL1, MBNL3, MED31, MEF2A, MGAT4A, MIER3, MOB1A, MOCS2, MORF4L2, MRPL19, MTX3, NBEA, NECAB1, NFIA, NLK, NUFIP2, NUP54, NXT2, OAT, OCIAD2, OGFRL1, ORC4, PAFAH1B1, PAQR3, PHF14, PHF6, POC1B, POLR3G, PRIM2, PTBP3, RAB21, RAPGEF6, RBM12B, RBM27, RBPJ, REST, RIOK3, RNF139, RORA, RPL22L1, RTKN2, SAMD12, SAMD8, SEC23A, SERAC1, SETX, SGK3, SH3GLB1, SLC10A7, SLC16A7, SLC35D1, SLC7A11, SNRK, SOCS4, SPATA6, SRFBP1, STAM2, STARD4, STK38L, STX12, SUCNR1, TCF12, TLR7, TMED5, TMEM154, TMEM161B, TMOD3, TNFSF8, TSPAN2, TTC3, UFM1, USP14, USP6, XPR1, YOD1, YWHAZ, ZBTB33, ZNF277, ZNF281
Column: 12967_2024_5876_MOESM7_ESM.xlsx-hsa-miR-6739-3p-Unnamed_14

Genes (433): AAR2, ABCA13, ABCC9, ABCE1, ABI1, ACVR2A, ADAM10, ADAM17, ADAMTS15, ADAT2, ADGRF1, AFF3, AFF4, AGBL3, AGBL4, AGFG1, AGL, AKAP7, ALG2, ANK3, ANKRD29, ANKRD36B, ANKRD36C, ANXA9, APOL6, APPL1, AQP5, ARHGAP20, ARHGAP42, ARHGEF35, ARL4A, ARL6IP1, ASPH, ATF7, ATP2B4, ATP4B, ATP6V1A, ATXN1, BAZ2B, BCAT1, BCL2L11, BCLAF1, BICC1, BKGD, BNC1, BORCS5, BRIP1, BUB1B, C11orf71, C12orf75, C5orf24, C6orf132, CABP7, CACNB2, CALCRL, CALD1, CALHM4, CAMK4, CAST, CAT, CCDC121, CCDC122, CCDC83, CCNT2, CCT4, CDC42, CDC42SE2, CHD1, CHEK2, CHIC1, CISH, CNTN1, COBL, COBLL1, COL4A1, COL4A2, COPS2, CREBZF, CRISP1, CS, CSF2RB, CSPP1, CSTF1, CTNNA1, CUL4B, CXADR, CYP26B1, CYP2S1, DCAF12, DCTN5, DDX3Y, DENND10, DENND2B, DENND5B, DHRS2, DIPK2A, DMXL1, DNMT1, DOCK6, DSG2, DSP, DUSP1, DYDC2, DYNC1I2, DYNC1LI1, DYNLT5, DYRK2, E2F5, EEA1, EID1, EIF2S1, ELOA2, ENOSF1, ENPP2, ENTPD1, ENTPD7, EPB41L4B, EPG5, EPN2, ERBB4, ERI2, ERRFI1, ESRRG, EVI5, EXD2, EXPH5, EYS, FAM47E-STBD1, FAM78B, FAXC, FBXL19, FBXW2, FCMR, FER, FERMT2, FEZ2, FGFR2, FLT1, FNDC3B, FRMD6, FRS2, FRYL, FUT9, FYTTD1, GAB3, GABRA4, GABRB1, GCA, GFPT1, GGCX, GJB4, GLB1, GLCCI1, GLYATL1, GOSR2, GPATCH2L, GPATCH4, GPM6A, GPR180, GREM2, GRIN1, GRM5, GRM6, GSG1L, GTF2E1, GUCY1A2, GZMK, HECW2, HIPK1, HMGCS1, HMGN2, HS6ST2, HSF5, HTATIP2, HTR1F, HYCC2, IDI1, IGF2BP3, IKZF1, IL15, IMPA1, INHBB, ITGA9, ITGB6, JMJD1C, KCNJ9, KCNMA1, KDM7A, KDSR, KLF5, KMT2A, KPNA3, KRT28, LDB2, LEPROTL1, LIN7A, LIPA, LIPT2, LMO4, LPAR4, LRCH1, LRP4, LYPLAL1, LYRM7, MACROH2A1, MAP2K5, MAP3K2, MAP3K20, MAP3K9, MARK1, MARK3, MATR3, MCC, MECP2, MEIOC, MEST, MEX3C, MGARP, MICU2, MIER3, MMP1, MON2, MPP2, MRPL35, MTCH2, MTMR7, MXD1, MYO3B, MYO6, N4BP3, NAV3, NDST3, NDUFC2, NEURL4, NFAT5, NFIB, NNAT, NOAZFP, NOTCH2NLA, NPEPL1, NPHP1, NPL, NPTN, NRG1, NRP1, NRXN1, NSD3, NT5C3A, NTN4, NUDT21, NUFIP2, NUP153, NUP58, OCLN, OPN5, ORC4, PACSIN2, PAFAH1B2, PAG1, PAPOLG, PAQR5, PCDH7, PCF11, PCSK1, PDE9A, PDIK1L, PDPR, PEX5L, PGAM1, PGAM4, PGM2L1, PGRMC2, PHACTR2, PHF20L1, PI4K2A, PIAS2, PIGA, PIK3C2A, PIP4K2A, PITPNM2, PLAA, PLAAT5, PLEKHH1, PLPPR4, PMF1, PNPLA6, POGLUT1, PPIL2, PPM1H, PRKAA1, PRKD3, PRR5L, PSAT1, PTCH1, PTPRA, PTPRE, PTPRG, PXMP4, QSER1, RAB31, RAB3C, RAB40B, RAB6A, RAD1, RAP2A, RAPGEF6, RASSF8, RBM11, RBM7, RBMS2, RCBTB1, RGL1, RIT1, RMDN1, RNF128, RNF145, RNF169, ROCK2, ROR1, RRP15, RSPH4A, SAMD12, SATB1, SCAI, SCCPDH, SEC14L1, SEMA4A, SERINC5, SH3GLB1, SHC4, SLC16A7, SLC17A2, SLC22A11, SLC24A3, SLC25A46, SLC25A48, SLC30A5, SLC30A7, SLC38A1, SLC38A10, SLC5A1, SLC5A3, SLPI, SMARCA2, SMURF1, SNCAIP, SNX11, SOCS3, SPEF2, SPRED1, ST18, ST6GAL2, STAR, STEAP4, STK32A, STRBP, STRN, SVIP, SYNCRIP, SYNDIG1L, SYNJ1, TAB3, TACSTD2, TAF9B, TBC1D25, TBC1D8B, TCAIM, TDRD5, TEK, TENM3, TGFB2, TGS1, THNSL1, TMED5, TMEM127, TMEM181, TMEM218, TMEM39A, TMEM62, TNRC6A, TPT1, TRABD2B, TRAF3, TREM1, TRIM34, TRIM45, TRIM6-TRIM34, TRIM65, TSGA10, TSPAN12, TSPAN9, TTC23L, TTC39C, TUBAL3, UBE2K, UBLCP1, UGDH, USP15, USP31, USP42, USP47, VWA2, WAPL, WASHC5, WDR20, WEE1, WWC3, WWTR1, YOD1, YWHAB, ZBTB39, ZBTB43, ZBTB44, ZBTB9, ZC3H11D, ZC3H12B, ZC3H14, ZC3HAV1, ZDHHC13, ZDHHC17, ZFAND5, ZMPSTE24, ZNF135, ZNF148, ZNF195, ZNF274, ZNF3, ZNF41, ZNF432, ZNF451, ZNF704, ZNF805, ZSWIM6
Column: 12967_2024_5876_MOESM7_ESM.xlsx-hsa-miR-5094-hsa-miR-5094

Paper: PMC11577717 (part 7 of 12)
